Paper: PMC9811783
Source: Rummagene, which extracts columns of genes from supplementary tables. Genes are given as human symbols even where the study used another organism, and not in the table's order.

Column: 40364_2022_441_MOESM2_ESM.xls-Table_S3-Table_S3_The_RNA-seq_annotation_between_control_and_miR-124_mimic_group
Caption: Science, Beijing, China. The clinicopathological characteristics of the patients enrolled are summarized in Table S**1**  Additional file 2: Table S1. General information of NSCLC patients. Table S2. The sequences of primers for qPCR. Table S3. The RNA-seq annotation between control and miR-124 mimic group. Table S4. The statistical data of clone formation, wound healing, cell invasion and cell migration
Genes (896): ABAT, ABCA4, ABCA8, ABCC8, ABHD14B, ABI1, ABI3BP, ABLIM2, ABT1, ACADSB, ACBD7, ACKR3, ACSL4, ACVR2A, ADAM19, ADAM32, ADAMTS10, ADAP1, ADCY5, ADD3, ADGRA2, ADGRB1, ADGRD1, ADGRE5, ADPRH, ADSS1, AFAP1L1, AGMO, AGPS, AGR2, AK7, AKAP5, AKTIP, ALCAM, ALPK3, AMDHD1, AMER1, AMOTL1, ANKRD2, ANKRD24, ANKRD33B, ANKRD44, ANO1, ANO6, ANTXR2, AP5M1, APOE, APOL6, AQP3, ARHGAP31, ARHGAP33, ARHGEF16, ARHGEF19, ARHGEF4, ARID3A, ARL14, ARL15, ARL6IP1, ARMC1, ARMCX4, ARPC4-TTLL3, ASB14, ASS1, ATG4A, ATG4C, ATOSA, ATP1A2, ATP2A3, ATP2B4, ATXN1, AUH, B4GALT1, BACH1, BBOF1, BBS9, BCAT1, BCKDHB, BCL11B, BDKRB2, BEAN1, BEX4, BICDL1, BLOC1S5, BMI1, BNIP2, BPIFB1, BRINP1, BROX, BST2, BTG2, BTNL9, C11orf86, C16orf46, C1QTNF3, C1orf52, C3orf18, C3orf52, C3orf80, C4A, C4B, C4orf33, C8orf33, C9orf152, CA13, CACNA1A, CACNA1D, CACNA2D1, CACNG6, CADM2, CALCRL, CAMK2D, CAMK2N2, CAMKMT, CAPN3, CARD19, CARMIL2, CASTOR1, CCDC146, CCDC181, CCDC68, CCDC87, CCER2, CCN3, CCND1, CCNP, CD2AP, CD302, CD38, CDC42BPA, CDC42BPG, CDC50A, CDCA7, CDCA7L, CDK18, CDK19, CDK6, CDKN2C, CEACAM1, CEMP1, CEND1, CENPK, CENPQ, CEP55, CERS2, CFAP251, CFAP57, CFAP61, CFAP65, CFAP91, CFB, CFD, CGGBP1, CGNL1, CHGB, CHL1, CHMP3, CHMP4C, CHRNB4, CHST13, CHST6, CIDEC, CIMAP3, CIMIP2C, CKLF-CMTM1, CLBA1, CLDN16, CLDN23, CLGN, CLIC4, CLYBL, CNOT11, COL4A3, COL4A4, COMMD3-BMI1, COMMD8, COPS2, COQ7, CORO2B, COXFA4L3, CPA4, CPEB4, CPLX2, CRISPLD1, CRYBG1, CRYL1, CSF3, CSGALNACT2, CTSS, CXCL1, CXCL6, CXCL8, CXXC4, CYP1B1, CYP24A1, CYP27B1, CYP27C1, CYP4F12, CYP7B1, CYS1, DCLK1, DCST2, DCTN4, DDC, DDX21, DEGS2, DENND1B, DENND2A, DENND2D, DENR, DET1, DGKA, DISP2, DKK1, DKK3, DMBX1, DMC1, DMKN, DNAAF1, DNAAF8, DNAH3, DNAJB14, DNAJC15, DNAJC28, DOC2B, DOCK11, DOCK8, DOK7, DPYD, DPYSL3, DPYSL5, DRC12, DRC8, DRP2, DUSP19, DUSP8, DYNC1I2, DYNLT3, DYSF, EBAG9, EBF4, ECT2, EDA, EDN3, EFCAB10, EFCAB11, EFEMP2, EFHD1, EGR1, EHD3, EIF4E, EIF4E3, EIF5A2, EMB, EMC4, EMX1, EN2, ENO3, ENTPD7, ENTPD8, EPHB6, ERAP2, EREG, ERG28, ERGIC1, ERO1B, ETNK2, ETS1, ETV5, EVA1A, F7, FAABTP, FAIM2, FAM111A, FAM186B, FAM221A, FAM47E-STBD1, FAM8A1, FAR2, FARP2, FBLIM1, FBLN7, FBN1, FBXO10, FBXO2, FCF1, FCGBP, FER1L6, FGF2, FGFR3, FGL1, FHIT, FIBCD1, FILIP1L, FLRT1, FLT4, FMNL3, FMR1, FNDC4, FOS, FOSB, FOXO3, FRK, FRMD3, FRMD4B, FSTL1, FXYD6, FZD3, GABPA, GABPB1, GABPB2, GABRB3, GAL3ST2, GALNT1, GBP3, GBP4, GCH1, GCNT1, GFRA2, GGT5, GIPC1, GJB2, GK, GNAI1, GNB4, GNG3, GPC6, GPR137B, GPR162, GPR20, GPRIN3, GRAMD1C, GRAP, GREM1, GRID1, GRIK2, GRIN1, GRIN2C, GSC, GSKIP, GTF2A1, GUCY1A2, GYS1, H2BC18, H2BC5, H3C14, H3C15, H4C14, HAGH, HAS1, HAUS4, HECA, HERC6, HES2, HFE, HID1, HIGD1A, HIPK3, HIRIP3, HMGN3, HMGN5, HMOX1, HOOK1, HOXA10, HR, HRH1, HSD17B12, HSD17B7, HSH2D, HSPA2, HTRA3, HYDIN, IDH1, IFI44, IFIT1, IFNE, IFNGR1, IFNLR1, IGF2, IGFBP1, IGFBP5, IGFBP7, IGFBPL1, IL11, IL17RB, IL1RAP, IL31RA, IL6R, INPP1, INSL4, INTS6L, IRS2, ISLR, ITGA10, ITGA2, ITGA6, ITGA7, ITGB2, ITGB4, ITGB8, ITIH4, ITM2B, ITPR1, JAZF1, JPH3, KBTBD2, KCNH1, KCNK6, KCNQ1, KCNT2, KCNV1, KCTD12, KCTD9, KIAA0040, KIF17, KLHDC1, KLHL13, KLHL2, KREMEN2, KRT4, KRT6A, L1CAM, LAMC3, LARP4B, LASP1NB, LDLRAD2, LEPR, LEPROTL1, LGALS9B, LGALS9C, LGR6, LHFPL2, LIAT1, LIMA1, LIN7C, LMBRD2, LOC124902694, LONRF1, LONRF3, LRFN4, LRRC4B, LRRC55, LRRC58, LRRC8B, LRRC8D, LRTOMT, LSAMP, LTB, LY6K, MAGEC1, MAGED4B, MANEAL, MANSC1, MAOA, MAP1A, MAP2, MAP6D1, MAPT, MATN2, MBNL1, MBOAT2, MBOAT4, MBP, MCAM, MCOLN3, MDFIC, MED12L, MEGF11, MEIOB, MERTK, MFAP4, MGAT3, MICB, MINDY4, MLXIPL, MMD, MMP28, MOB1B, MOB3B, MPP7, MRAP2, MT1F, MTDH, MTLN, MTM1, MTPN, MUC16, MUC2, MUC5AC, MUC5B, MX1, MYH10, MYO1A, MYO1D, N4BP3, NAALADL2, NAB1, NAMPT, NAP1L5, NATD1, NCEH1, NCMAP, NCOA7, NDFIP2, NDRG2, NDUFS4, NEK6, NEK7, NES, NEXMIF, NFYC, NGF, NHSL2, NIBAN1, NIPAL2, NKAIN3, NKX3-1, NKX3-2, NLGN3, NMNAT2, NOS1, NPBWR1, NPY1R, NR0B1, NR1D2, NR4A1, NSF, NSG1, NT5E, NTN1, NTRK2, NUCKS1, NUDT13, NUDT4B, NUP54, NYNRIN, OBSCN, OBSL1, OLFM1, OLR1, OPRL1, OR2I1, OSBPL1A, OSCP1, OTUD1, OXCT1, PAPSS2, PARP8, PARP9, PARPBP, PAX2, PCBP3, PCDHB6, PCOLCE, PDCL, PDE1C, PDE8B, PDE9A, PDS5A, PERP, PGM2L1, PHF6, PHYHIP, PID1, PIERCE1, PIEZO2, PIGA, PKIB, PKM, PLA2G4A, PLAGL2, PLCB1, PLCD1, PLD6, PLEKHA1, PLEKHA4, PLEKHG1, PLEKHG4B, PLIN4, PLSCR1, PLSCR4, PM20D2, POLR1G, POLR3G, PON1, POPDC1, POTEE, PPARG, PPIF, PPIL6, PPM1K, PPP1CB, PPP1CC, PPP1R16B, PPP1R2, PPP1R3G, PPP3R1, PRDM6, PRIMA1, PRKAA1, PRKG1, PRR14L, PRR36, PRRG4, PRRT1, PRRX2, PRSS16, PRSS27, PRSS3, PRXL2A, PRXL2B, PSG4, PSORS1C1, PTBP3, PTCHD4, PTGER2, PTP4A3, PTPRM, PTPRN2, PWP2, PXDC1, RAB12, RAB1A, RAB27A, RAB27B, RAB36, RAB37, RAB39A, RAB40B, RANBP9, RAP1A, RAP1B, RAPGEF4, RARRES1, RASA4, RASA4B, RASAL1, RASEF, RASSF4, RASSF5, RASSF6, RBFOX3, RBM47, RBMS3, RBP4, RCBTB2, RCOR1, RDH10, RDX, REEP1, REEP3, RERG, RET, RFK, RGL3, RGS11, RGS16, RHOB, RHOV, RIMBP3, RIMBP3B, RINL, RIPPLY3, RNF103-CHMP3, RNF157, RNF5, ROBO1, ROPN1L, RPIA, RPS6KA5, RPS6KL1, RRH, S100A9, S100P, SACK1A, SAMD15, SAMTOR, SAR1B, SBK1, SCARA5, SCARB2, SCART1, SCEL, SCNN1A, SCNN1B, SDR16C5, SEC16B, SELENBP1, SELENOT, SEMA7A, SEPTIN11, SEPTIN3, SERINC1, SERPINE1, SERPINI1, SERTAD4, SFRP1, SFT2D2, SGO2, SGSM1, SH2D5, SH3BGRL, SH3BP1, SH3RF3, SHANK1, SHC2, SHCBP1, SHOX2, SKP2, SLC10A7, SLC15A2, SLC16A6, SLC16A7, SLC16A9, SLC1A1, SLC22A17, SLC23A1, SLC25A21, SLC25A30, SLC25A42, SLC25A51, SLC26A2, SLC26A9, SLC43A2, SLC44A1, SLC46A3, SLC52A1, SLC5A5, SLC6A17, SLC71A2, SLC7A11, SLC7A9, SLC9A6, SLFN13, SLITRK6, SLPI, SMAP1, SMARCA1, SMC2, SMIM10L2A, SMIM14, SMIM19, SMOC1, SNAP25, SNAPC1, SNRPN, SOBP, SORCS2, SOWAHB, SOX7, SOX8, SPAST, SPATA18, SPDEF, SPEF1, SPOPL, SPRED3, SPRN, SPTLC3, SRRM3, SSC4D, SSTR5, ST6GAL2, ST6GALNAC2, ST8SIA4, STAT2, STC1, STK40, STON1, STOX1, STS, STT3B, STX12, SUCNR1, SV2C, SVIP, SYCP2, SYDE2, SYK, SYT11, SYT6, TAF9B, TAFA5, TBX4, TCHH, TDO2, TENM3, TENT2, TENT5A, TFAM, TFF1, TFPI, TFPI2, TGFA, TGFB1I1, TGOLN2, THSD4, THSD7A, TIMMDC1, TIPARP, TJP2, TJP3, TLE2, TLE6, TM4SF20, TM7SF3, TMED7, TMED7-TICAM2, TMEM123, TMEM128, TMEM139, TMEM144, TMEM169, TMEM184B, TMEM187, TMEM198, TMEM204, TMEM240, TMEM265, TMEM35B, TMEM38A, TMEM63C, TMEM65, TMEM9, TMSB15A, TMSB15B, TMSB15C, TNFAIP6, TNFRSF1A, TNFSF10, TNFSF14, TNIK, TNNI3, TNS4, TNXB, TP53INP1, TPM3, TPMT, TPPP3, TPRG1L, TRIM23, TRIM5, TRIP13, TRIQK, TRO, TRPV3, TSNAX, TSPAN1, TTC6, TVP23C-CDRT4, TXNIP, UBASH3B, UBE2J1, UGT8, ULBP2, UMAD1, UPK1B, USH1C, USP50, UXS1, VAMP4, VAPB, VEGFD, VGLL3, VSX1, VTN, VWA7, VXN, WASHC3, WASL, WIPF1, XK, YY2, ZBED4, ZC2HC1A, ZC3H6, ZCCHC3, ZDHHC20, ZFP69B, ZHX2, ZMAT1, ZMAT3, ZNF177, ZNF284, ZNF37A, ZNF395, ZNF41, ZNF467, ZNF469, ZNF488, ZNF490, ZNF641, ZNF711, ZNF774, ZNF860, ZNF883, ZNRF2

Column: 40364_2022_441_MOESM2_ESM.xls-Table_S3-Unnamed_1
Genes (893): ABAT, ABCA4, ABCA8, ABCC8, ABHD14B, ABI1, ABI3BP, ABLIM2, ABT1, ACADSB, ACBD7, ACKR3, ACSL4, ACVR2A, ADAM19, ADAM32, ADAMTS10, ADAP1, ADCY5, ADD3, ADGRA2, ADGRB1, ADGRD1, ADGRE5, ADPRH, ADSS1, AFAP1L1, AGMO, AGPS, AGR2, AK7, AKAP5, AKTIP, ALCAM, ALPK3, AMDHD1, AMER1, AMOTL1, ANKRD2, ANKRD24, ANKRD33B, ANKRD44, ANO1, ANO6, ANTXR2, AP5M1, APOE, APOL6, AQP3, ARHGAP31, ARHGAP33, ARHGEF16, ARHGEF19, ARHGEF4, ARID3A, ARL14, ARL15, ARL6IP1, ARMC1, ARMCX4, ARPC4-TTLL3, ASB14, ASS1, ATG4A, ATG4C, ATOSA, ATP1A2, ATP2A3, ATP2B4, ATXN1, AUH, B4GALT1, BACH1, BBOF1, BBS9, BCAT1, BCKDHB, BCL11B, BDKRB2, BEAN1, BEX4, BICDL1, BLOC1S5, BMI1, BNIP2, BPIFB1, BRINP1, BROX, BST2, BTG2, BTNL9, C11orf86, C16orf46, C1QTNF3, C1orf52, C3orf18, C3orf52, C3orf80, C4A, C4B, C4orf33, C8orf33, C9orf152, CA13, CACNA1A, CACNA1D, CACNA2D1, CACNG6, CADM2, CALCRL, CAMK2D, CAMK2N2, CAMKMT, CAPN3, CARD19, CARMIL2, CASTOR1, CCDC146, CCDC181, CCDC68, CCDC87, CCER2, CCN3, CCND1, CCNP, CD2AP, CD302, CD38, CDC42BPA, CDC42BPG, CDC50A, CDCA7, CDCA7L, CDK18, CDK19, CDK6, CDKN2C, CEACAM1, CEMP1, CEND1, CENPK, CENPQ, CEP55, CERS2, CFAP251, CFAP57, CFAP61, CFAP65, CFAP91, CFB, CFD, CGGBP1, CGNL1, CHGB, CHL1, CHMP3, CHMP4C, CHRNB4, CHST13, CHST6, CIDEC, CIMAP3, CIMIP2C, CKLF-CMTM1, CLBA1, CLDN16, CLDN23, CLGN, CLIC4, CLYBL, CNOT11, COL4A3, COL4A4, COMMD3-BMI1, COMMD8, COPS2, COQ7, CORO2B, COXFA4L3, CPA4, CPEB4, CPLX2, CRISPLD1, CRYBG1, CRYL1, CSF3, CSGALNACT2, CTSS, CXCL1, CXCL6, CXCL8, CXXC4, CYP1B1, CYP24A1, CYP27B1, CYP27C1, CYP4F12, CYP7B1, CYS1, DCLK1, DCST2, DCTN4, DDC, DDX21, DEGS2, DENND1B, DENND2A, DENND2D, DENR, DET1, DGKA, DISP2, DKK1, DKK3, DMBX1, DMC1, DMKN, DNAAF1, DNAAF8, DNAH3, DNAJB14, DNAJC15, DNAJC28, DOC2B, DOCK11, DOCK8, DOK7, DPYD, DPYSL3, DPYSL5, DRC12, DRC8, DRP2, DUSP19, DUSP8, DYNC1I2, DYNLT3, DYSF, EBAG9, EBF4, ECT2, EDA, EDN3, EFCAB10, EFCAB11, EFEMP2, EFHD1, EGR1, EHD3, EIF4E, EIF4E3, EIF5A2, EMB, EMC4, EMX1, EN2, ENO3, ENTPD7, ENTPD8, EPHB6, ERAP2, EREG, ERG28, ERGIC1, ERO1B, ETNK2, ETS1, ETV5, EVA1A, F7, FAABTP, FAIM2, FAM111A, FAM186B, FAM221A, FAM47E-STBD1, FAM8A1, FAR2, FARP2, FBLIM1, FBLN7, FBN1, FBXO10, FBXO2, FCF1, FCGBP, FER1L6, FGF2, FGFR3, FGL1, FHIT, FIBCD1, FILIP1L, FLRT1, FLT4, FMNL3, FMR1, FNDC4, FOS, FOSB, FOXO3, FRK, FRMD3, FRMD4B, FSTL1, FXYD6, FZD3, GABPA, GABPB1, GABPB2, GABRB3, GAL3ST2, GALNT1, GBP3, GBP4, GCH1, GCNT1, GFRA2, GGT5, GIPC1, GJB2, GK, GNAI1, GNB4, GNG3, GPC6, GPR137B, GPR162, GPR20, GPRIN3, GRAMD1C, GRAP, GREM1, GRID1, GRIK2, GRIN1, GRIN2C, GSC, GSKIP, GTF2A1, GUCY1A2, GYS1, H2BC18, H2BC5, H3C14, H3C15, H4C14, HAGH, HAS1, HAUS4, HECA, HERC6, HES2, HFE, HID1, HIGD1A, HIPK3, HIRIP3, HMGN3, HMGN5, HMOX1, HOOK1, HOXA10, HR, HRH1, HSD17B12, HSD17B7, HSH2D, HSPA2, HTRA3, HYDIN, IDH1, IFI44, IFIT1, IFNE, IFNGR1, IFNLR1, IGF2, IGFBP1, IGFBP5, IGFBP7, IGFBPL1, IL11, IL17RB, IL1RAP, IL31RA, IL6R, INPP1, INSL4, INTS6L, IRS2, ISLR, ITGA10, ITGA2, ITGA6, ITGA7, ITGB2, ITGB4, ITGB8, ITIH4, ITM2B, ITPR1, JAZF1, JPH3, KBTBD2, KCNH1, KCNK6, KCNQ1, KCNT2, KCNV1, KCTD12, KCTD9, KIAA0040, KIF17, KLHDC1, KLHL13, KLHL2, KREMEN2, KRT4, KRT6A, L1CAM, LAMC3, LARP4B, LASP1NB, LDLRAD2, LEPR, LEPROTL1, LGALS9B, LGALS9C, LGR6, LHFPL2, LIAT1, LIMA1, LIN7C, LMBRD2, LONRF1, LONRF3, LRFN4, LRRC4B, LRRC55, LRRC58, LRRC8B, LRRC8D, LSAMP, LTB, LY6K, MAGEC1, MAGED4B, MANEAL, MANSC1, MAOA, MAP1A, MAP2, MAP6D1, MAPT, MATN2, MBNL1, MBOAT2, MBOAT4, MBP, MCAM, MCOLN3, MDFIC, MED12L, MEGF11, MEIOB, MERTK, MFAP4, MGAT3, MICB, MINDY4, MLXIPL, MMD, MMP28, MOB1B, MOB3B, MPP7, MRAP2, MT1F, MTDH, MTLN, MTM1, MTPN, MUC16, MUC2, MUC5AC, MUC5B, MX1, MYH10, MYO1A, MYO1D, N4BP3, NAALADL2, NAB1, NAMPT, NAP1L5, NATD1, NCEH1, NCMAP, NCOA7, NDFIP2, NDRG2, NDUFS4, NEK6, NEK7, NES, NEXMIF, NFYC, NGF, NHSL2, NIBAN1, NIPAL2, NKAIN3, NKX3-1, NKX3-2, NLGN3, NMNAT2, NOS1, NPBWR1, NPY1R, NR0B1, NR1D2, NR4A1, NSF, NSG1, NT5E, NTN1, NTRK2, NUCKS1, NUDT13, NUDT4B, NUP54, NYNRIN, OBSCN, OBSL1, OLFM1, OLR1, OPRL1, OR2I1, OSBPL1A, OSCP1, OTUD1, OXCT1, PAPSS2, PARP8, PARP9, PARPBP, PAX2, PCBP3, PCDHB6, PCOLCE, PDCL, PDE1C, PDE8B, PDE9A, PDS5A, PERP, PGM2L1, PHF6, PHYHIP, PID1, PIERCE1, PIEZO2, PIGA, PKIB, PKM, PLA2G4A, PLAGL2, PLCB1, PLCD1, PLD6, PLEKHA1, PLEKHA4, PLEKHG1, PLEKHG4B, PLIN4, PLSCR1, PLSCR4, PM20D2, POLR1G, POLR3G, PON1, POPDC1, POTEE, PPARG, PPIF, PPIL6, PPM1K, PPP1CB, PPP1CC, PPP1R16B, PPP1R2, PPP1R3G, PPP3R1, PRDM6, PRIMA1, PRKAA1, PRKG1, PRR14L, PRR36, PRRG4, PRRT1, PRRX2, PRSS16, PRSS27, PRSS3, PRXL2A, PRXL2B, PSG4, PSORS1C1, PTBP3, PTCHD4, PTGER2, PTP4A3, PTPRM, PTPRN2, PWP2, PXDC1, RAB12, RAB1A, RAB27A, RAB27B, RAB36, RAB37, RAB39A, RAB40B, RANBP9, RAP1A, RAP1B, RAPGEF4, RARRES1, RASA4, RASA4B, RASAL1, RASEF, RASSF4, RASSF5, RASSF6, RBFOX3, RBM47, RBMS3, RBP4, RCBTB2, RCOR1, RDH10, RDX, REEP1, REEP3, RERG, RET, RFK, RGL3, RGS11, RGS16, RHOB, RHOV, RIMBP3, RIMBP3B, RINL, RIPPLY3, RNF103-CHMP3, RNF157, RNF5, ROBO1, ROPN1L, RPIA, RPS6KA5, RPS6KL1, RRH, S100A9, S100P, SACK1A, SAMD15, SAMTOR, SAR1B, SBK1, SCARA5, SCARB2, SCART1, SCEL, SCNN1A, SCNN1B, SDR16C5, SEC16B, SELENBP1, SELENOT, SEMA7A, SEPTIN11, SEPTIN3, SERINC1, SERPINE1, SERPINI1, SERTAD4, SFRP1, SFT2D2, SGO2, SGSM1, SH2D5, SH3BGRL, SH3BP1, SH3RF3, SHANK1, SHC2, SHCBP1, SHOX2, SKP2, SLC10A7, SLC15A2, SLC16A6, SLC16A7, SLC16A9, SLC1A1, SLC22A17, SLC23A1, SLC25A21, SLC25A30, SLC25A42, SLC25A51, SLC26A2, SLC26A9, SLC43A2, SLC44A1, SLC46A3, SLC52A1, SLC5A5, SLC6A17, SLC71A2, SLC7A11, SLC7A9, SLC9A6, SLFN13, SLITRK6, SLPI, SMAP1, SMARCA1, SMC2, SMIM10L2A, SMIM14, SMIM19, SMOC1, SNAP25, SNAPC1, SNRPN, SOBP, SORCS2, SOWAHB, SOX7, SOX8, SPAST, SPATA18, SPDEF, SPEF1, SPOPL, SPRED3, SPRN, SPTLC3, SRRM3, SSC4D, SSTR5, ST6GAL2, ST6GALNAC2, ST8SIA4, STAT2, STC1, STK40, STON1, STOX1, STS, STT3B, STX12, SUCNR1, SV2C, SVIP, SYCP2, SYDE2, SYK, SYT11, SYT6, TAF9B, TAFA5, TBX4, TCHH, TDO2, TENM3, TENT2, TENT5A, TFAM, TFF1, TFPI, TFPI2, TGFA, TGFB1I1, TGOLN2, THSD4, THSD7A, TIMMDC1, TIPARP, TJP2, TJP3, TLE2, TLE6, TM4SF20, TM7SF3, TMED7, TMED7-TICAM2, TMEM123, TMEM128, TMEM139, TMEM144, TMEM169, TMEM184B, TMEM187, TMEM198, TMEM204, TMEM240, TMEM265, TMEM35B, TMEM38A, TMEM63C, TMEM65, TMEM9, TMSB15A, TMSB15B, TNFAIP6, TNFRSF1A, TNFSF10, TNFSF14, TNIK, TNNI3, TNS4, TNXB, TP53INP1, TPM3, TPMT, TPPP3, TPRG1L, TRIM23, TRIM5, TRIP13, TRIQK, TRO, TRPV3, TSNAX, TSPAN1, TTC6, TVP23C-CDRT4, TXNIP, UBASH3B, UBE2J1, UGT8, ULBP2, UMAD1, UPK1B, USH1C, USP50, UXS1, VAMP4, VAPB, VEGFD, VGLL3, VSX1, VTN, VWA7, VXN, WASHC3, WASL, WIPF1, XK, YY2, ZBED4, ZC2HC1A, ZC3H6, ZCCHC3, ZDHHC20, ZFP69B, ZHX2, ZMAT1, ZMAT3, ZNF177, ZNF284, ZNF37A, ZNF395, ZNF41, ZNF467, ZNF469, ZNF488, ZNF490, ZNF641, ZNF711, ZNF774, ZNF860, ZNF883, ZNRF2
